Paper: PMC8764667
Gene lists read by software from the paper's tables and supplementary files (Rummagene). Names were converted to human gene symbols, whatever the organism studied; row order is not kept.

Column: pnas.2112040119.sd02.xlsx-Dataset_S2-Genes
Genes (202): ACAT2, ACLY, ACTN4, AK2, ALDH2, ALDH3A2, ALDH7A1, ALDOA, ALDOC, ALYREF, APEH, API5, APRT, ARF4, ATP5MF, ATP5PB, CAD, CAP1, CCDC124, CDK1, CHD4, CLIC1, CLTA, CLU, CMBL, COTL1, CRK, CUTA, CYB5R3, DBI, DCX, DDAH2, DDT, DDX39B, DDX3X, DFFA, DIABLO, DNAJA1, DNPH1, DPY30, DYNLRB1, EDF1, EIF4A1, EIF4B, ENAH, ENO1, ENO2, ETFA, EWSR1, EZR, FABP7, FAF2, FARSB, FDPS, FKBP10, FKBP1A, FTH1, FUBP1, FXR1, GDI1, GDI2, GGCT, GLO1, GLOD4, GLUD1, GNAO1, GNPDA1, GPC4, GPI, GSS, HDGF, HDGFL2, HDGFL3, HNRNPK, HNRNPLL, HSP90AB1, HSPH1, HYOU1, IGF2BP1, IGF2BP3, IMPA1, IMPDH2, ISYNA1, JPT2, KLC1, LDHB, LIN28A, LMAN1, LRPPRC, LSM3, LSM8, LTA4H, MAP1B, MAP4, MCM7, MDH1, MOGS, MSN, MT-CO2, MTDH, MYH10, MYH9, NDUFS7, NIPSNAP1, NLN, NOP58, NOVA2, NSFL1C, NUCB2, NUDC, NUDT5, PAK2, PALM, PCBP1, PCBP2, PCNP, PCYOX1, PDAP1, PDXK, PEBP1, PFDN1, PFDN2, PFDN6, PGAM1, PGLS, PGM2, PHB1, PHF6, PHPT1, PLIN3, PLS3, PRDX2, PSMA1, PSMB1, PSMB2, PSMB4, PSME1, PTMA, PTMS, PTPA, PUDP, RAB35, RAD23B, RBM25, RDX, RFC5, RPL13A, RPL18A, RPL21, RPLP2, RPS15A, RPS26, RPS28, RPS5, SARNP, SCAMP1, SDCBP, SEPHS1, SEPTIN11, SERBP1, SERPINH1, SET, SFPQ, SH3BGRL, SH3BGRL3, SHMT2, SNRPA1, SPTBN1, SRRM2, SSR4, STMN1, TBCA, THOP1, TIMM13, TKT, TMPO, TMSB4X, TOMM40, TPD52L2, TPI1, TPM3, TPM4, TPPP3, TUBB2A, TUFM, TXNDC17, UBE2L3, UBE2N, UBFD1, UBXN1, UGDH, UQCRC1, VBP1, VCL, VDAC2, VDAC3, WNT8B, YBX1, YWHAB, YWHAE, YWHAG, ZNF207
